Source: Rummagene, which extracts columns of genes from supplementary tables. Genes are given as human symbols even where the study used another organism, and not in the table's order.

Genes (10): ACTN3, ADAMTS16, ANKRD37, APLP1, ARL16, ASB9, ASPSCR1, ASTN1, BBIP1, BNC1
Column: etm-15-06-5281.nxml--Gene
Caption: EMX2 opposite strand/antisense RNA-ACTN3 (P=4.80×1027), TBX5-AS1-ADAMTS16 (P=3.79×1018), IQCH-AS1-ANKRD37 (P=0.02), MFI2-AS1-APLP1 (P=1.16×1026) and HOXA-AS2-ARL16 (P=0.04) (**Table I**)  The top 10 hub-lncRNA genesACTN3ADAMTS16ANKRD37APLP1ARL16ASB9ASPSCR1ASTN1BBIP1BNC1

Paper: PMC5958639
